Paper: PMC5175577
Gene lists read by software from the paper's tables and supplementary files (Rummagene). Names were converted to human gene symbols, whatever the organism studied; row order is not kept.

Column: v1.xml-Table_1-Unnamed_0
Genes (7): BAG6, CD4, C2, GPANK1, MSH5, PRB3, CLIC1
